Source: Rummagene, which extracts columns of genes from supplementary tables. Genes are given as human symbols even where the study used another organism, and not in the table's order.

Genes (6): C4A, C2, C6, C7, C3, C5
Column: main.nxml--Criterion
Caption: The simulation results of the doctor selection are shown in **Table 17**  Simulation results of questionnaire surveyD1D2D3D4D5D6

Paper: PMC9890889
